Gene lists read by software from the paper's tables and supplementary files (Rummagene). Names were converted to human gene symbols, whatever the organism studied; row order is not kept.

Genes (9): CDT1 GAPDH CHPF GAS2L1 ADISSP NAT10 METRN PIK3R2 PCSK9
Column: 41419_2025_8328_MOESM1_ESM.docx-1-Name

Paper: PMC12848064
